Paper: PMC12892905
Gene lists read by software from the paper's tables and supplementary files (Rummagene). Names were converted to human gene symbols, whatever the organism studied; row order is not kept.

Column: jciinsight-11-193686-s250.xlsx-Table_S22_LT-HSC-Unnamed_8
Genes (233): TFCP2, ZBTB7C, IRF8, SOX8, KLF2, MYC, HEY1, ZNF135, DPRX, RFX7, PBX1, HOXA9, NFIL3, MAFF, OVOL2, RELB, NR2C1, FOXK2, NFKB2, TFEC, CREB1, FOXO4, REL, NR1D1, BCL6B, SOX21, CEBPG, NR2F1, JUND, MLX, HESX1, GLIS3, RUNX3, RXRB, ATF4, FOXD1, ZBTB7B, ZNF75D, MEOX2, NFKB1, FOXP3, IRF3, SRY, USF2, EGR1, IRF7, RORB, USF1, GATA1, HOXB6, MTF1, BSX, XBP1, SOX18, RFX3, RFX5, IRF4, ATOH7, KLF11, TEF, STAT1, TFAP2C, MYF6, DBP, SOX2, BARHL2, ASCL1, LEF1, SOHLH2, NFE2, PBX3, MYBL1, NKX2-3, HES5, NRF1, SOX9, MNT, ZNF410, SP2, OVOL1, HOXC9, MYB, FERD3L, IRF6, HMBOX1, CEBPB, ESR1, PLAG1, BATF3, RUNX2, GATA6, THRB, DLX5, VDR, PKNOX1, ONECUT3, ZBTB14, DMRTC2, TFAP2B, LIN54, EBF3, TCFL5, ZNF263, PRDM1, SPDEF, TCF7, RELA, KLF6, CEBPD, MEF2A, BACH1, HEY2, HOXD10, ZNF682, ZNF16, MSX2, IRF1, NFIA, RORA, SP9, EGR3, BACH2, CEBPA, HOXC8, FOXO6, PAX6, DMRTA2, PHOX2A, MAF, FOSL2, HES7, HOXD12, BATF, NKX6-1, ZNF740, KLF15, RAX2, MEIS1, TFEB, RHOXF1, ZKSCAN5, NEUROG2, NRL, FOXO3, TCF4, JUNB, CUX2, HES2, EGR4, GLIS1, NKX2-8, RARA, E2F8, ZSCAN29, CREB3L4, E2F6, PROX1, BARX1, ATF6, HAND2, PAX9, RXRG, HES1, SMAD3, ESRRA, SRF, GLI3, ARNT2, HLF, DUXA, GLIS2, ATF2, CREB3, HIF1A, FOXI1, HOXD11, OSR1, MEF2B, PROP1, MAFG, CEBPE, GLI2, NFYC, SHOX, EBF1, PLAGL2, MLXIPL, NFYB, ZBTB18, TWIST1, JUN, PAX1, NEUROG1, TCF7L2, RAX, RFX2, RUNX1, HOXA4, TFE3, SOX13, RFX1, FOXL1, MSX1, MEF2D, MAFA, RBPJ, TCF7L1, ZBTB33, SREBF1, RFX4, E2F7, BHLHE40, THAP1, IRF2, JDP2, ZNF449, IRF5, DUX4, ONECUT2, MSGN1, INSM1, TFDP1, CREB3L1, FOXB1, MZF1, MYBL2, HOXB9, IRF9, FOSL1, ZBED1, HSF1, SMAD5, FOS

Column: jciinsight-11-193686-s250.xlsx-Table_S23_MPP3-Unnamed_8
Genes (274): EN1, RFX3, KLF16, VAX1, ATF2, BHLHE22, SP8, PDX1, DLX5, NFATC4, BHLHE23, MAZ, KLF2, HES5, GLIS1, PLAG1, MAX, MEOX1, EGR2, ATF7, IRF9, NR2C1, NR6A1, SOX4, SCRT1, DMRTA2, FOXF2, TCFL5, HMBOX1, MSX1, RELA, FOXB1, RFX1, GRHL2, IRF1, NFIL3, FOXD2, KLF4, GMEB2, CREB1, ZFP57, RELB, CREB3, TFAP2A, ZNF652, NR2C2, BSX, ONECUT2, TFAP2B, TEAD2, NFIX, HEY2, POU1F1, HOXB5, RUNX3, NRF1, HOXA2, HES1, ZNF148, PPARG, BARX1, CEBPB, NFATC2, ZBTB14, PRDM1, HES2, INSM1, HOXB7, SOX15, NEUROG1, BCL6B, MZF1, NR1D2, IRF5, MYBL2, LBX1, RFX4, SNAI3, EGR1, TFDP1, STAT3, ZNF282, FOXC1, MEF2B, ZIC3, SREBF1, CREM, ATOH7, E2F8, SNAI2, RUNX2, FOXE1, MYOD1, ISL2, SP2, PAX1, OSR1, STAT1, BARHL2, ZNF135, E2F1, HOXB2, ZNF382, LHX1, GCM2, EMX2, DRGX, RXRG, ONECUT3, ESR1, NKX2-2, SOX8, ZNF16, ATF3, ZNF684, ARNT2, SMAD3, VAX2, KLF5, NR1I2, BHLHE40, MNT, PROX1, MEF2A, TFAP2C, TFEC, PROP1, CEBPA, CEBPE, MLX, KLF6, DBP, GLIS2, E2F3, NR1H4, GLI3, PHOX2A, JUN, LHX6, KLF3, POU3F3, MEOX2, ESR2, MEF2D, DUX4, EBF3, GBX2, ZBTB6, MEF2C, HESX1, ZBTB7C, IRF2, CREB3L1, HOXA1, MYF6, HOXD8, ZIC4, IRF6, DLX6, SRF, ATF4, FERD3L, PAX9, HOXB8, SIX2, HSF2, KLF15, PAX6, TEAD3, NR1D1, HSF4, TEF, TGIF2LX, RFX5, SP9, TBX20, NHLH2, RAX, PPARD, CEBPG, ZNF263, NFAT5, HOXA7, NFIB, SOX18, ZBTB7B, HEY1, ZNF682, PAX5, KLF14, SCRT2, MSX2, NR2F1, NFIA, TFEB, GRHL1, SP3, DMRTC2, IRF7, IRF3, HOXA13, IRF4, EBF1, MYCN, BARX2, ZBTB33, HOXD13, VSX1, ZNF24, HIF1A, SP4, KLF11, IRF8, RFX7, MYB, EVX2, E2F6, HINFP, NFATC1, HOXB3, PLAGL2, CENPB, CREB3L4, SOX21, RFX2, FOXA1, ZNF341, LBX2, SREBF2, SIX1, SOX2, MLXIPL, ZNF410, EVX1, NR4A2, EMX1, PRDM4, VENTX, BHLHE41, HLF, HOXA5, ZEB1, TFCP2, SMAD5, EGR4, GLI2, EN2, ZBTB32, E2F7, CEBPD, HES6, EGR3, VEZF1, RBPJ, GBX1, SOX13, TFE3, NFATC3, TFAP2E, NFKB2, NFYA, MEIS1, REL, DPRX, TGIF2, TGIF2LY, KLF17, XBP1, NFKB1, SOX9, ESX1, TBX6, HES7, ZNF740

Column: jciinsight-11-193686-s250.xlsx-Table_S24_GMP-Unnamed_8
Genes (245): ESR1, SPDEF, NFATC3, HOXA7, LHX1, OVOL2, ZNF382, NFATC1, GLIS3, HIC2, SCRT2, PAX3, RUNX1, GATA6, TFEC, IRF9, VEZF1, REL, MAFF, GSC2, HOXA9, ZNF148, ONECUT2, NHLH1, EBF1, DLX5, EGR4, SP4, ZNF684, RELB, ZNF449, HOXC8, RFX3, RFX1, KLF6, TEF, MYBL2, TFAP2E, HOXA13, GLIS1, TP53, RELA, IRF1, HES1, GATA3, E2F8, NFATC4, PBX3, MEIS3, IRF8, CREM, VSX1, ZBTB33, STAT1, DMRTC2, SRY, MSC, OSR1, VENTX, RFX4, LEF1, HNF1B, MYF6, ZBTB32, MEIS1, ZBTB14, KLF17, SREBF1, IRF2, KLF11, VAX1, RUNX2, IRF6, NFYB, MLXIPL, GATA4, MAZ, GATA1, EBF3, DMRTA2, PBX1, ZBTB7B, TFAP2A, KLF14, NFKB2, NFKB1, E2F7, VAX2, SMAD5, ZNF652, OVOL1, RFX5, HOXD8, ZNF460, ATF3, LBX1, HOXA5, CDX2, TWIST1, USF2, KLF16, STAT3, EGR2, RFX7, CEBPG, NRL, NR2C1, HOXA1, ZNF263, IRF3, ATOH7, REST, RBPJ, DUX4, ASCL1, RFX2, ZNF740, TFAP2B, ARNT2, ZNF528, SOX18, CEBPD, KLF3, IRF5, GLIS2, TFDP1, SP9, NR2F1, CREB1, DBP, SP3, PPARG, MYOG, PLAGL2, E2F6, NFYC, ZBTB6, KLF15, CDX1, DUXA, BHLHE41, NFATC2, PAX7, HLF, GLI3, MYBL1, EGR1, GLI2, SP8, ATF4, MEF2D, NEUROG2, INSM1, TFCP2, NR1H4, KLF5, HEY1, ZSCAN29, HOXB4, MYF5, CEBPE, MZF1, NRF1, IRF4, ZIC3, NFIL3, SRF, MLX, MEIS2, NHLH2, LHX6, PRDM1, JUN, PAX6, HOXA4, NFIC, BCL6B, HOXD4, CEBPA, SP1, KLF4, PRDM4, GATA2, RUNX3, USF1, BHLHE40, SIX2, MEF2B, ZNF143, EGR3, FOXF2, CUX2, SOX9, HAND2, CDX4, NR4A1, ATF7, HES7, TP63, SMAD3, ATF2, NR4A2, MEF2A, THAP1, HOXB8, TCF7L2, HOXB13, NKX2-2, MEF2C, SOX21, IRF7, ZNF282, NFIB, HOXB3, ZBED1, XBP1, PRRX2, NR2F2, TP73, KLF10, NFIX, CEBPB, TFAP2C, NR2C2, ZNF16, NFAT5, PHOX2A, LHX2, CUX1, HOXB5, OSR2, HOXA10, KLF2, GMEB2, PAX5, HOXD9, VSX2, ESRRA, HOXC4, BARX2, SP2, ZKSCAN5, HOXA6, ZNF682, PLAG1

Column: jciinsight-11-193686-s250.xlsx-Table_S25_Monocytes-Unnamed_8
Genes (402): MYC, TBX18, SCRT2, PKNOX1, ATF2, GRHL1, SP8, XBP1, TBX21, ZNF16, FOXK2, SMAD3, TBX4, MLXIPL, RORC, E2F8, ETV2, HES1, NFIB, HOXC12, JUND, GATA6, GLI2, OLIG1, HINFP, ESRRB, ETV5, POU3F4, SIX1, NR1H4, PDX1, TBX19, NFAT5, NKX6-3, ETV4, NKX2-8, ZKSCAN5, ZBTB18, REST, ESR2, MEF2D, HEY1, KLF14, PLAGL2, SOX14, GATA5, RELA, SMAD5, HOXC8, PROX1, MLX, EGR3, HOXD8, ATF4, ERF, IRF1, PRDM1, TFAP2C, ZEB1, ZNF528, ZNF740, ETS2, FOXK1, PAX6, PAX5, ZBTB14, ZBTB7A, IRF5, PBX3, RARA, NR3C2, TGIF2, HIF1A, ZNF684, MYCN, STAT1, LEF1, THRB, ONECUT3, VENTX, HMBOX1, FEV, ETV3, TCFL5, SOX18, FOXD2, HOXB6, TFAP2A, NEUROG2, ZBED1, POU2F2, FERD3L, ZNF140, TFAP2E, TEAD1, NFATC3, VDR, HOXD12, HNF4A, BATF3, LIN54, FOXO6, GCM2, NR1D2, ZNF652, MEF2C, HOXA10, TGIF2LX, MTF1, ESR1, TFEC, HES5, NFE2, RUNX1, MEF2A, ZNF449, TBP, ELF1, HEY2, GLIS3, JUNB, RUNX2, MYF6, HOXD4, HOXA1, FOXC1, LHX5, PHOX2A, IRF8, ZNF75D, NFATC4, INSM1, DMRT3, NRF1, ZNF317, MITF, POU3F1, CDX1, GLIS1, TFCP2, BACH1, SREBF1, HNF1A, ZBTB7C, USF1, HOXA6, TP73, NFKB1, SCRT1, CLOCK, FOXL1, NR1I2, MSC, NFIX, ZIC4, MYB, MNT, MYBL1, TFAP2B, CREM, ZSCAN4, MSGN1, HOXB8, POU1F1, TBR1, CREB1, ESRRA, GABPA, MEIS2, TBX5, TBX6, EBF1, TBX1, HES2, HOXA9, GATA1, FOXO4, HOXB7, MAFK, DUXA, PKNOX2, BCL6B, OSR2, NR2C1, ZNF460, MYBL2, ZIC5, FOXA2, NFATC1, VAX1, BACH2, TBXT, E2F7, TCF7L2, PLAG1, FLI1, LBX1, ZNF274, EOMES, SIX2, SNAI3, CUX2, JDP2, NR6A1, HOXB4, GRHL2, GATA4, SRF, MXI1, HES7, NEUROG1, MEIS3, TWIST1, HOXB3, FOXD1, NR3C1, TGIF1, EN2, NEUROD1, HOXA4, E2F3, FOXO3, NR1D1, KLF9, BARHL2, NFIL3, TFDP1, TFAP4, HOXA5, MAF, TBX20, RFX5, ZNF282, TEAD3, POU2F3, ZNF148, SOX21, FOSL2, MSANTD3, NFIC, POU2F1, VSX1, E2F6, TCF4, CUX1, CREB3L4, SNAI2, ZNF682, PHOX2B, FOXB1, DMRTA2, RFX1, PPARG, ATF3, HOXA13, RFX7, TCF3, KLF16, OSR1, TEAD4, NFE2L1, IRF4, NFKB2, TP63, EVX2, ZNF382, ELK4, GATA2, BARHL1, TCF7L1, SRY, SOX9, POU5F1, HOXB9, OTX1, NFIA, ZNF24, ETV1, EGR1, GCM1, RXRG, TEAD2, PAX9, NKX2-2, PPARD, SREBF2, HOXD10, CREB3, FOXP2, SP2, RFX4, POU3F3, ETS1, RREB1, VEZF1, REL, KLF11, NR1I3, GSC, POU6F2, PAX1, SP3, RFX3, ZIC1, HOXB5, FOXH1, PRDM4, BARX2, MYF5, ZBTB32, MEIS1, ZBTB7B, HAND2, ZNF143, CDX2, KLF17, SOHLH2, OVOL1, VAX2, FOS, HNF1B, ELK3, SP9, ONECUT2, CENPB, CEBPD, DLX5, ZNF263, POU4F2, OLIG3, SNAI1, GATA3, IRF3, NKX2-5, ATF6, IRF7, FOXI1, HLF, GLI3, IRF2, HNF4G, PBX1, RXRB, ZIC3, CREB3L1, IKZF1, ZNF341, NFYB, TBX2, MYOD1, FOXP1, RBPJ, THAP1, EGR4, MYOG, NR4A2, RELB, HES6, FOXP3, FOXA1, MZF1, HOXC10, MEF2B, NR2C2, BATF, NHLH2, HOXA7, ERG, KLF15, OVOL2, TGIF2LY, ZBTB6, DPRX, TFE3, FOSL1, CEBPA, MEOX1, MAX, MAFA, SP4, NFATC2, PROP1, RFX2, SOX13, IRF9, HIC2, ATOH7, USF2, GLIS2, RUNX3, POU5F1B, ARNT2, TBX3, JUN, FOXA3, SOX10, POU3F2, HOXC9, ASCL1, DUX4, NHLH1, MAZ
